Paper: PMC4041427
Source: Rummagene, which extracts columns of genes from supplementary tables. Genes are given as human symbols even where the study used another organism, and not in the table's order.

Column: gku253.pdf-3-
Genes (12): F7, F5, ATP5PF, F9, CD1A, F3, F11, CD1D, F10, CD1C, F2, F8
